Source: Rummagene, which extracts columns of genes from supplementary tables. Genes are given as human symbols even where the study used another organism, and not in the table's order.

Genes (11): MT-ND4, MT-ND5, MT-ND6, MT-ATP6, MT-ND4L, MT-CYB, MT-CO3, MT-CO2, MT-CO1, MT-ND3, MT-ND1
Column: pone.0224677.s006.xls-Sheet1-Unnamed_4
Caption: in the chicken mtDNA genome, with MAF varying from 1 to 40.3% (Table 2, **S1 Table**)  The information of heteroplasmic sites detected by NGS sequencing from 18 samples (minor allele frequency≥0.5%).(XLS)  Click here for additional data file

Genes (12): MT-ND6, MT-CYB, MT-CO1, MT-ND4, MT-ND1, MT-ND5, MT-ND2, MT-CO3, MT-CO2, MT-ATP6, MT-ND4L, MT-ND3
Column: pone.0224677.s007.xlsx-Sheet1-Unnamed_4
Caption: sites (with different predominant alleles) in 18 NGS samples (Table 4, Fig 2B, and **S2 Table**)  The information of polymorphic sites among 18 samples detected by NGS sequencing.(XLSX)  Click here for additional data file

Paper: PMC6839896
